Paper: PMC12245202
Gene lists read by software from the paper's tables and supplementary files (Rummagene). Names were converted to human gene symbols, whatever the organism studied; row order is not kept.

Column: aging-17-206272-s002.pdf-1-CRYBG3
Genes (5): DSP, DRC8, CTTNBP2NL, HDGFL3, GPR15

Column: aging-17-206272-s002.pdf-2-Unnamed_0
Genes (6): LASP1NB, MARCHF6, KCNA2, MCOLN2, LONRF3, KIFBP
